Paper: PMC8448882
Gene lists read by software from the paper's tables and supplementary files (Rummagene). Names were converted to human gene symbols, whatever the organism studied; row order is not kept.

Column: 41598_2021_Article_97753.nxml--Gene_symbol
Caption: the internalization of the EVs. Down-regulated genes when DCs were treated with EVs include CCL**2**  Ten most differentially expressed genes between mDCs treated with EVs and untreated mDCsMUCL1MMP12MMP1SPINK1MMP9COL6A1TM4SF1ABCB5COL6A2TGFBIIL12BHMGCS1CDH1HS3ST2RARRES1TNFAIP6IDO1TMEM97ORM1CCL20
Genes (20): ABCB5, CCL20, CDH1, COL6A1, COL6A2, HMGCS1, HS3ST2, IDO1, IL12B, MMP1, MMP12, MMP9, MUCL1, ORM1, RARRES1, SPINK1, TGFBI, TM4SF1, TMEM97, TNFAIP6
